Paper: PMC10023375
Gene lists read by software from the paper's tables and supplementary files (Rummagene). Names were converted to human gene symbols, whatever the organism studied; row order is not kept.

Column: v1.xml-Table_1-PPCS
Genes (8): SRD5A3 ALG13 ALG1 ALG3 ALG8 PMM2 ST3GAL5 ATP6AP1
